Source: Rummagene, which extracts columns of genes from supplementary tables. Genes are given as human symbols even where the study used another organism, and not in the table's order.

Genes (22): AKAP12, NHS, STMN1, TYMS, SETX, LAG3, C4BPA, CHI3L2, MEST, LCP2, EPAS1, RMND5A, GMNN, NHSL1, RRM2, ATAD2, PPP1R12B, CLEC4E, NAIP, GATA2, ELAPOR1, GSN
Column: AJT-20-2173.nxml--Unnamed_1
Caption: for biological relevance, we tested the 36 probes using Ingenuity's pathway analysis. 37 Table **2**  AR vs TX 36‐gene modelSymbolXISTC4BPARRM2CHI3L2GMNNSTMN1EPAS1TYMSMESTAKAP12GATA2CLEC4EATAD2LAG3unidentifiedRMND5AGSNNHSL1ASAP1‐IT2SETXLCP2DLEU2NHSNAIPLINC00877PPP1R12BKIAA1324

Paper: PMC7496674
